Paper: PMC12391164
Gene lists read by software from the paper's tables and supplementary files (Rummagene). Names were converted to human gene symbols, whatever the organism studied; row order is not kept.

Column: fimmu-16-1616361.nxml-Table_1-Gene
Genes (10): H3C3, KMT2D, LRRK2, MET, MST1R, MUC16, NCOR2, RET, RTEL1, TP53
